Gene lists read by software from the paper's tables and supplementary files (Rummagene). Names were converted to human gene symbols, whatever the organism studied; row order is not kept.

Genes (9): CCDC152, HCRTR2, DDAH2, CLDN11, TMEM229B, KAZN, CAMSAP1, FANCD2OS, ESRP2
Column: 41386_2021_1228_MOESM1_ESM.docx-3-Gene
Caption: of death and detailed exclusion criteria can be found in the Supplementary Information (Table **S1**)  Supplementary Information

Genes (6): TMEM232, FANCD2OS, HM13, TUBGCP5, GAL3ST4, TOP3A
Column: 41386_2021_1228_MOESM1_ESM.docx-4-Gene
Caption: of death and detailed exclusion criteria can be found in the Supplementary Information (Table **S1**)  Supplementary Information

Genes (50): ZNF200, SHANK2, ATG9B, FADS6, TOM1L2, SGSM1, SLC7A2, CTXN2, COL12A1, AKNA, UNKL, COL20A1, BTBD2, LRFN5, ATP5ME, IL17RD, BMERB1, RNF222, DLC1, DNM2, SLC6A17, YWHAZ, SLC68A1, MYO9B, SKIC8, C1QB, HOXB9, KRABD5, LTBP3, DAB1, IRF8, AGTPBP1, MEGF10, AGAP2, HMCES, ZMYND11, FAM227A, SLC6A12, CNTN2, APLF, NOTCH4, AKIRIN1, KMT5B, BLTP3B, EPHB2, ZNF770, CRIM1, EDN3, ASXL2, PLOD2
Column: 41386_2021_1228_MOESM2_ESM.xlsx-S3a_Top_100_ACC-Unnamed_3
Caption: Nine CpG-sites were hyper- and nine hypomethylated. The top three hits were annotated to SLC**3**  Supplementary Tables S3a-S3e (see .xlsx) source file

Genes (67): KCNIP4, GM2A, SRSF8, DAPK1, PPP1R35, IGF1R, CLBA1, GJC2, ADAM19, RAF1, WIPI2, LDLRAD4, ERGIC2, GADD45G, EPS15, ACSBG1, TMEM94, CGNL1, BAZ2A, RAB6A, EHMT2, OTOR, ADAMTS6, AMIGO1, ZNF488, CRTAM, ABT1, MYO18A, WNK1, VPS26C, PCGF3, CCNI, CELF4, PTPN2, NRXN2, EIF2AK2, SMIM22, ZMYM6, MSRA, FAM117A, KBTBD12, RUFY4, NELFCD, HDGFL3, AGAP3, PMFBP1, PTGIR, WFDC10B, EPHA2, WDR70, XIRP2, SVIL, PSMD7, SETMAR, CCNY, CSMD1, C20orf203, TBC1D2, CLDN11, NUP58, LIX1, AEBP1, MAN2B2, ASAP1, CCDC92, GML, ANAPC4
Column: 41386_2021_1228_MOESM2_ESM.xlsx-S3b_Top_100_BA9-Unnamed_3
Caption: Nine CpG-sites were hyper- and nine hypomethylated. The top three hits were annotated to SLC**3**  Supplementary Tables S3a-S3e (see .xlsx) source file

Genes (54): FNDC3A, ERVW-1, TMEM270, CLDND2, C20orf204, TRIT1, FIBCD1, LOC730098, ATP2B2, TNRC18, CDH22, PDLIM5, NHERF4, REX1BD, SAMD8, MAGI1, ANP32E, VAC14, LASP1, UBXN1, ZNF445, SLC35F3, HBQ1, MYO16, OR5K2, ACLY, WDR25, DHX33, CDKL1, CIAO3, ZNF334, SLC1A1, TRIM26, ZBTB46, UBXN2A, PGAP6, SLC25A12, MYO18A, KMT2A, COL27A1, SNAPIN, POLR3B, ZACN, FAM53B, PTGDS, SMAD3, TRAF6, KRT86, PHF20L1, ARFGAP3, FAM124B, FAM234B, SPMIP9, WSB2
Column: 41386_2021_1228_MOESM2_ESM.xlsx-S3c_Top_100_PUT-Unnamed_3
Caption: Nine CpG-sites were hyper- and nine hypomethylated. The top three hits were annotated to SLC**3**  Supplementary Tables S3a-S3e (see .xlsx) source file

Genes (58): CCDC102A, CLPTM1L, C1orf198, NIPBL, TAF4, PEX12, PDE10A, TGM2, CLCA4, CCDC152, DRC11, COL11A2, DDAH2, CAMSAP1, COG5, DNAH17, NLRP1, SMARCA4, ZNF12, RYR3, HDAC2, IREB2, EXPH5, IQGAP2, OTOGL, PTPRM, CASP7, GYG1, ADARB2, ALK, GSE1, TMEM229B, TANGO2, LASP1NB, ERBB2, COQ8B, PCGF3, MTSS1, CCDC182, SRGAP1, HMGCR, RIPOR1, TENT5A, EFNA2, TEX29, EML6, MAP3K1, SMYD3, PRDM16, GTF2H4, FAM110A, WNT1, UVSSA, HOATZ, MAP7, MATN2, ECI1, RAPGEF2
Column: 41386_2021_1228_MOESM2_ESM.xlsx-S3d_Top_100_CN-Unnamed_3
Caption: Nine CpG-sites were hyper- and nine hypomethylated. The top three hits were annotated to SLC**3**  Supplementary Tables S3a-S3e (see .xlsx) source file

Genes (62): RUNX1, EIF4ENIF1, NUTM1, MED13L, FYN, CHIC2, SLC10A7, KHNYN, COLEC10, NAXD, VOPP1, RSL24D1, TCL1A, SIKE1, CATSPERB, PIEZO2, THBS4, GALNT9, ERAL1, COX19, SLC2A9, FAM222B, ZNF664-RFLNA, PCGF3, FAM20B, MMP24, ABRAXAS2, UBN1, RHEX, DOCK2, GAL3ST4, OSBPL1A, NDUFS6, ITM2C, CHST11, REPS1, ATP6V1H, OR11A1, WNT5A, IGFBPL1, CLNK, MARCHF1, SLC30A8, COL6A3, NFIC, TOP3A, CADPS2, CDK18, PC, MUC5AC, CDYL, ZFP41, VPS72, TOMM20L, ZNF526, ATG4B, MYH11, WDFY3, LDLRAP1, ZNF341, SH3PXD2A, KLHL6
Column: 41386_2021_1228_MOESM2_ESM.xlsx-S3e_Top_100_VS-Unnamed_3
Caption: Nine CpG-sites were hyper- and nine hypomethylated. The top three hits were annotated to SLC**3**  Supplementary Tables S3a-S3e (see .xlsx) source file

Genes (13): KLHL6, MUC5AC, TCL1A, HMGCR, UBN1, FAM20B, PIEZO2, IREB2, GALNT9, TOP3A, THBS4, SLC30A8, COX19
Column: 41386_2021_Article_1228.nxml--Unnamed_3
Caption: Nine CpG-sites were hyper- and nine hypomethylated. The top three hits were annotated to SLC**3**  Epigenome-wide significant CpG-sites associated with AUDGeneIREB2HMGCRSLC30A8FAM20BPCAT29COX19KLHL6GALNT9UBN1SCGB1B2P; ZNF302MUC5ACTCL1ATHBS4PIEZO2TOP3A

Paper: PMC8882178
